Paper: PMC5339895
Gene lists read by software from the paper's tables and supplementary files (Rummagene). Names were converted to human gene symbols, whatever the organism studied; row order is not kept.

Column: srep43421.nxml--Editing_site
Genes (5): TMEM63B, COG3, GRIK2, COPA, FLNA
